Paper: PMC11917407
Source: Rummagene, which extracts columns of genes from supplementary tables. Genes are given as human symbols even where the study used another organism, and not in the table's order.

Column: ab-23-0525.nxml-Table_4-CNVR; ab-23-0525-Supplementary-Table-S4.pdf-0-Unnamed_0
Genes (6): BTF3, FBXO40, GLDC, KIF11, PRKG1, RERE

Column: ab-23-0525-Supplementary-Table-S2.pdf-1-Unnamed_1
Genes (17): DNAH8, DZIP3, ERC2, F13A1, IL7, KIAA2012, KLHL29, MOXD1, MTG2, MYO6, NR5A2, RPS6KA2, SEC23A, SLC11A1, TDRD1, TLR4, TTC7A
